Paper: PMC2772123
Source: Rummagene, which extracts columns of genes from supplementary tables. Genes are given as human symbols even where the study used another organism, and not in the table's order.

Column: v1.xml-Table_6-Locus
Genes (9): CETP MLXIPL LDLR LIPC GCKR APOE GALNT2 APOB LPL
